Paper: PMC4718665 (part 2 of 3)
Gene lists read by software from the paper's tables and supplementary files (Rummagene). Names were converted to human gene symbols, whatever the organism studied; row order is not kept.

Column: pone.0147027.s003.xlsx-Sheet1-Unnamed_18
Genes (991): AAK1, ABCB7, ABCF1, ABHD14A, ABHD14B, ABL2, ACADVL, ACAP2, ACBD6, ACER3, ACSL3, ACSS3, ACTB, ACTG1, ADAM10, ADAT1, ADD1, ADD3, ADK, AFF3, AFG1L, AFG2A, AGO3, AGPS, AHCY, AIDA, AIF1, AK2, AKAP13, AKAP9, ALDOA, ALYREF, AMBRA1, AMN1, ANAPC13, ANGPTL1, ANKRD11, ANKRD44, ANP32A, ANP32B, ANXA1, ANXA11, APEX1, ARAP2, ARB2A, ARF3, ARFGEF1, ARHGAP12, ARHGAP15, ARHGAP30, ARHGDIB, ARID1B, ARID2, ARIH1, ARL15, ARL6IP1, ARMC10, ARPC1B, ARPC5, ARPC5L, ARRB2, ASH1L, ASXL1, ATE1, ATF1, ATF4, ATF6B, ATM, ATOSA, ATP11B, ATP5F1B, ATP5MC3, ATP5PD, ATP6V0C, ATP6V1E1, ATP8B4, ATR, ATRN, ATXN2, ATXN7L3, ATXN7L3B, AVEN, BABAM2, BACH2, BASP1, BBX, BCAS3, BCL2, BCL6, BDP1, BHLHE40, BIRC6, BLCAP, BRD2, BRD4, BRWD3, BTG1, BTG2, C5AR1, CALCOCO1, CALM1, CALM2, CALM3, CALR, CAMK1D, CAMK2D, CAPNS1, CARD6, CARMIL1, CASD1, CBLB, CCDC146, CCDC18, CCDC57, CCND3, CCNG1, CCNI, CCR1, CCR3, CCSER2, CD37, CD52, CD68, CD74, CD79A, CD82, CD99, CDC14A, CDC42BPB, CDC42SE1, CDH10, CDH23, CDIPT, CDK11B, CDK13, CDK14, CDK19, CDKAL1, CDKL4, CDKN2D, CEBPD, CENPI, CEP120, CEP85L, CERS2, CERS6, CERT1, CETN3, CFDP1, CFL1, CFP, CHCHD2, CHCHD3, CHD1L, CHD4, CHM, CHRNA2, CIAO2A, CITED2, CLIC1, CLOCK, CMTM3, CMTM6, CNBP, CNN2, CNNM2, CNOT4, CNOT6L, CNPPD1, COA3, COA5, COG5, COMMD1, COMMD10, COPS9, CORO1A, CORO2A, COX4I1, COX5B, COX6C, COX7A2L, CRAMP1, CREB1, CRISP3, CRISPLD2, CRLS1, CSNK1G1, CSNK1G3, CSPG5, CTDNEP1, CTNNA1, CTNNB1, CUL3, CYLD, DACH1, DAD1, DAGLB, DAXX, DAZAP2, DBNL, DCAF6, DCUN1D1, DDX10, DDX24, DDX6, DENND4C, DIP2B, DISP1, DLG1, DNAI1, DNMT1, DOCK10, DOCK11, DOCK7, DOP1B, DPYSL2, DTD1, DTNB, DUSP1, DUSP6, DYM, EBF1, EDA, EEF1A1, EEF1B2, EEF1D, EEF1G, EEF2, EFHD2, EHBP1, EIF1, EIF3CL, EIF3D, EIF4A1, EIF4B, EIF4G3, EIF5A, ELMO1, ELP4, EML4, EMP3, ENO1, ENY2, EPC1, EPC2, EPHX2, ERH, ERP29, ETFB, ETV6, EXOC4, EXOC6, EXOC6B, EXOC8, EXOSC10, EXT1, FAF1, FAM107B, FAM149B1, FAM162A, FAM32A, FAM53C, FANCC, FANCL, FAU, FBL, FBXO11, FCER1G, FCHSD2, FCMR, FCRL3, FGF18, FGL2, FGR, FHIT, FKBP1A, FKBP2, FLNA, FMNL1, FNDC3A, FNDC7, FNIP1, FOXO1, FOXP1, FTH1, FTO, FUT8, GABARAP, GABARAPL1, GABARAPL2, GABPB1, GADD45A, GANAB, GAPDH, GBF1, GDI1, GIMAP7, GIMAP8, GLG1, GLIPR2, GLMN, GLRX, GMDS, GMFG, GNAI2, GNG2, GNL3L, GPBP1L1, GPHN, GPSM3, GPX1, GRAMD2B, GRK6, GRTP1, H1-4, H2AC12, H2AC20, H2AZ1, H2BC21, H3-3A, H3-3B, HDAC1, HDAC8, HDGF, HDGFL3, HELB, HERC2, HERC4, HIBCH, HIRIP3, HMBOX1, HMGB1, HMGB2, HMGN2, HMGN4, HNRNPA0, HNRNPA1L2, HNRNPAB, HNRNPH2, HNRNPUL1, HNRNPUL2, HS2ST1, HSP90AA1, HSP90AB1, HSPA12B, HSPA8, HSPB1, HSPE1, HUWE1, ICAM3, IER2, IER5, IFITM1, IFITM2, IK, IKZF3, IL1B, IL27RA, IL7, ILK, IMMP1L, IMP4, IMPG2, INPP4B, IRF1, IRF2BP2, ITFG1, ITGA4, ITGB6, ITM2B, ITPR1, ITPRIP, KANSL3, KARS1, KCNQ5, KCP, KCTD9, KDM4C, KIAA1328, KIF5B, KLF12, KLF6, KLF8, KLHDC10, KLHL2, KRCC1, KYNU, LAMP1, LAPTM5, LASP1, LCLAT1, LCOR, LCORL, LCP1, LDB1, LDHB, LEF1, LFNG, LGALS9, LGMN, LIN54, LINGO2, LITAF, LLPH, LPP, LRBA, LRCH1, LRCH3, LRP1, LRRC8C, LRRC8D, LRRFIP1, LSP1, LST1, LTB, LY6E, MACF1, MAGI3, MALT1, MAML3, MAN2A1, MAP2K5, MAP4K3, MAPK1, MARK3, MASP2, MAU2, MBNL1, MBTD1, MCL1, MCUB, MDFIC, MDM4, MED13L, MED27, MEF2A, METTL15, MFAP1, MFNG, MGA, MGAT4A, MGMT, MICOS10, MICU1, MIDN, MIX23, MKLN1, MLLT10, MLLT3, MNAT1, MRFAP1, MSN, MSRB1, MTA2, MTF2, MTMR12, MTMR3, MYADM, MYCBP2, MYD88, MYH9, MYL12A, MYL6, MYL9, MYO1F, NAA25, NACA, NAF1, NBEA, NCK1, NCR3, NDFIP1, NDRG1, NDUFA10, NDUFA13, NDUFS2, NDUFS5, NEDD8, NENF, NFAT5, NFATC3, NFE2, NFE2L1, NFIL3, NFKB1, NFKBIA, NFYC, NHERF1, NHSL2, NID2, NIPAL1, NLK, NME2, NOLC1, NONO, NOP56, NOX1, NPM1, NRBP1, NRF1, NSF, NSMCE2, NUCLEOLIN, NUDT7, NXN, NXPH1, OAZ1, ODC1, OLA1, ORC4, ORMDL3, OST4, OSTM1, PA2G4, PABPC1, PACS1, PAF1, PAH, PAN3, PAPPA, PAQR8, PARK7, PBX3, PBXIP1, PCBD2, PCBP1, PCBP3, PCDHGA8, PCNX1, PCSK6, PDAP1, PDE3B, PDGFD, PDS5A, PDSS2, PEA15, PEBP1, PFDN1, PFDN5, PFKFB3, PFN1, PGAM1, PGK1, PHB2, PHC3, PHF14, PHF21A, PHF8, PHIP, PHKB, PHTF1, PHTF2, PIGC, PIGK, PIK3AP1, PIK3R1, PIK3R3, PIM1, PIM3, PIP4K2A, PJA2, PKM, PKN2, PLA2G15, PLCL1, PLCL2, PLD1, PLXNA2, POLA1, POLD1, POLE4, POLR1D, POMP, PPHLN1, PPIA, PPP1R10, PPP1R21, PPP2R5E, PPP3CA, PPP3R1, PRDX2, PRELID1, PRIM2, PRKACB, PRKAR2A, PRKCB, PRKCE, PRKCH, PRKD3, PRORP, PRR13, PRR5L, PSMA7, PSMB4, PSMB6, PSMB8, PSME1, PSME3, PSMF1, PTBP2, PTMA, PTP4A2, PTPN18, PTPN4, PTPN6, PTPRA, PUF60, PUM1, QTMAN, R3HDM2, RAB4A, RAB5B, RAB5C, RAB8A, RAC1, RAC2, RACK1, RALGAPA1, RALGPS2, RALY, RAP2A, RAP2B, RAPGEF6, RARA, RASA1, RASAL2, RASGRP1, RASSF3, RBM26, RBM41, RBM6, RBM8A, RBMS1, RCSD1, REPS1, RERE, REV3L, RFX3, RFXAP, RHOB, RHOG, RHOH, RIC1, RLF, RNASE6, RNASEH2C, RNF111, RNF125, RNF130, RNF167, RNF220, RPAP2, RPL10, RPL10A, RPL11, RPL12, RPL13, RPL13A, RPL14, RPL15, RPL17, RPL18, RPL18A, RPL19, RPL21, RPL22, RPL23, RPL23A, RPL24, RPL26, RPL27, RPL27A, RPL28, RPL29, RPL3, RPL30, RPL31, RPL32, RPL34, RPL35, RPL35A, RPL36, RPL36A, RPL36AL, RPL37, RPL37A, RPL38, RPL39, RPL4, RPL5, RPL6, RPL7, RPL7A, RPL8, RPL9, RPLP0, RPLP1, RPLP2, RPN1, RPRD2, RPS10, RPS11, RPS12, RPS13, RPS14, RPS15, RPS15A, RPS16, RPS17, RPS18, RPS2, RPS20, RPS21, RPS23, RPS24, RPS25, RPS26, RPS27A, RPS28, RPS3, RPS3A, RPS4X, RPS5, RPS6, RPS6KA3, RPS6KA6, RPS7, RPS8, RPSA, RPTOR, RRAGA, RRAS2, RSBN1, RSBN1L, RSL1D1, RSRC1, RUNX1, RUNX1T1, RUNX2, RYBP, S100A10, S100A11, S100A4, S100A8, S100A9, S1PR1, SAMD4B, SAMHD1, SAP18, SASH3, SAT1, SCAP, SCFD1, SCFD2, SDHAF3, SEH1L, SELENOK, SELENOW, SELL, SENP7, SEPHS2, SERBP1, SERGEF, SERPINE1, SESN3, SETX, SF3A1, SF3B2, SFMBT1, SFMBT2, SH3BGRL3, SIDT1, SIK3, SKAP1, SLA, SLA2, SLC16A10, SLC16A7, SLC23A1, SLC25A26, SLC25A3, SLC2A13, SLC2A3, SLC30A7, SLC44A2, SLC4A7, SLC4A8, SLC9A9, SLX1A, SMARCD2, SMC5, SMCHD1, SMG1, SMYD3, SNRPD2, SNRPD3, SNU13, SNX13, SOCS5, SOS1, SP140, SP140L, SPAG7, SPG11, SPI1, SPIB, SPIN1, SPN, SPOCK2, SQOR, SQSTM1, SRBD1, SRD5A3, SRRT, SRSF2, SS18, SSBP2, SSR2, SSR4, SSRP1, ST3GAL5, STAG1, STAT4, STIM1, STIM2, STMN1, STRBP, SUB1, SUCLG2, SUN2, SUPT3H, SUPT6H, SURF1, SYF2, SYN1, SYNJ2BP, SYS1, TAF1, TAGLN2, TALDO1, TAPBP, TARM1, TBC1D25, TBC1D5, TBCA, TCEAL4, TCF12, TCF4, TCN1, TCTN1, TDRD3, TENT2, TFE3, TG, TGFBI, THADA, TIMM13, TIPRL, TKT, TLE3, TLE4, TLE5, TLK1, TLK2, TLN1, TMA7, TMBIM6, TMCC3, TMED9, TMEM161B, TMEM163, TMEM164, TMEM168, TMSB10, TMSB4X, TNFAIP8, TNFRSF1A, TNFRSF1B, TNFSF10, TNIK, TNKS, TOB2, TOMM22, TOX, TP53, TPD52L2, TPI1, TPK1, TPM1, TPM3, TPM4, TPRG1L, TPT1, TRA2A, TRIM33, TRIT1, TROAP, TRPM7, TRRAP, TSC22D3, TSPAN17, TSPYL1, TSR2, TTC17, TTC21B, TTLL5, TUBA1A, TUBA1B, TUBA4A, TUBB2B, TUBB4B, TUBGCP5, TUT4, TYROBP, UBA1, UBA52, UBAP1L, UBB, UBC, UBD, UBE2D2, UBE2E3, UBE2K, UBE2Q1, UBE3D, UBL5, UBR2, UBR3, UBR7, UBTF, UBXN1, UBXN7, UCP2, UHRF2, UIMC1, UQCRH, URI1, USP18, USP24, USP34, USP40, UST, UTP14A, UTRN, UVRAG, VAMP3, VASP, VAT1, VAT1L, VIM, VPS13B, VPS25, VPS33A, VPS54, VPS8, VWA8, WAC, WASL, WDR1, WDR31, WDR55, WDR7, WWOX, XPR1, XRCC4, YBX1, YWHAB, YWHAZ, ZBTB20, ZBTB25, ZCCHC7, ZDHHC17, ZDHHC7, ZEB1, ZEB2, ZFAND3, ZFAND6, ZFP36L1, ZFP36L2, ZNF148, ZNF197, ZNF280D, ZNF407, ZNF410, ZNF609, ZNF638, ZNRF1, ZNRF2, ZRANB3, ZYX, ZZZ3

Column: pone.0147027.s003.xlsx-Sheet1-Unnamed_24
Genes (802): AAK1, ABCB7, ABHD14B, ABL2, ACAD10, ACAP2, ACSL3, ACSL4, ACTB, ACTG1, ACTR2, ACTR3, ADAT1, ADD1, ADK, AFF3, AFG1L, AFG2A, AHCY, AHSA1, AK2, ALDH2, ALDOA, AMN1, ANKRD11, ANP32A, ANP32B, ANP32E, APEX1, APOBR, ARF3, ARF6, ARHGAP24, ARHGDIB, ARHGEF2, ARID1B, ARID2, ARID5B, ARIH2, ARL15, ARL6IP1, ARMC10, ARPC1B, ARPC2, ARPC5, ARPC5L, ARRB2, ARRDC3, ASXL1, ATF4, ATF6, ATP5F1B, ATP5MC3, ATP5PD, ATP6V0C, ATP6V1E1, ATRN, ATXN7L1, ATXN7L3B, AVEN, B2M, BCAS3, BCL2, BCOR, BHLHE40, BLCAP, BLNK, BNIP3L, BRD2, BRD4, BTG1, BTG2, BZW1, C5AR1, CALCOCO1, CALCRL, CALM1, CALM2, CALM3, CALR, CAMK1D, CAMK2D, CAPNS1, CARD6, CCDC146, CCDC18, CCND3, CCNDBP1, CCNG1, CCNI, CCR1, CCR7, CCSER2, CCT3, CD2, CD37, CD52, CD79A, CD82, CD99, CDC14A, CDC42, CDC42BPB, CDC42SE1, CDH10, CDH23, CDK11B, CDK13, CDK19, CDKAL1, CDKN1B, CDKN2D, CEBPD, CENPI, CEP120, CEP85L, CERS2, CETN3, CFAP184, CFL1, CFP, CHCHD2, CHD3, CHD4, CHM, CIAO2A, CITED2, CLIC1, CMTM3, CMTM6, CNBP, CNNM2, CNNM3, CNOT4, COA5, COG1, COG5, COMMD1, COPS9, COPZ2, CORO1A, CORO2A, COX17, COX4I1, COX5B, COX6C, CRAMP1, CREG1, CRISP3, CRISPLD2, CSNK1G1, CSPG5, CTDNEP1, CTDSP2, DAD1, DAGLB, DAXX, DCAF1, DCUN1D1, DDIT4, DDX10, DDX24, DDX39A, DDX3X, DDX5, DDX6, DGAT2, DIP2B, DLG1, DNAI1, DOCK11, DOCK4, DOP1B, DPF2, DTD1, DTNB, DUSP1, DUSP6, DYM, DYNLT3, EAF2, EBF1, ECM1, EDA, EEF1A1, EEF1B2, EEF1G, EEF2, EFHD2, EHD3, EIF1, EIF3CL, EIF3D, EIF4A1, EIF4B, EIF4G2, EIF4G3, EIF5A, ELMO1, EML4, EMP3, ENY2, EPB41, EPHX2, ERP29, ETS2, ETV6, EVI5, EXOC4, EXOC6B, EXOC8, EXOSC10, EXT1, EZR, FAF1, FAM107B, FAM32A, FAM53C, FANCC, FAU, FBXL14, FCER1G, FCHSD2, FCMR, FCRL1, FCRL3, FGF18, FGL2, FHIT, FHL1, FKBP11, FKBP1A, FKBP2, FMNL1, FNIP1, FOXP1, FTH1, FTL, FTO, G3BP2, GABARAP, GABARAPL1, GABARAPL2, GANAB, GAPDH, GATAD2B, GBF1, GDA, GDI1, GDI2, GIMAP6, GIMAP7, GLG1, GLMN, GLRX, GMFG, GNAI2, GNAS, GNL3L, GOLGA7, GPHN, GPSM3, GPX1, GRK6, GRTP1, H1-4, H2AC20, H2AZ1, H2BC21, H3-3A, H3-3B, HACD2, HDAC1, HDAC7, HDAC8, HDAC9, HECA, HERC2, HEXIM1, HIBCH, HIRIP3, HMBOX1, HMGB1, HMGB2, HMGN2, HMGN4, HMGN5, HNRNPA0, HNRNPA1L2, HNRNPAB, HNRNPD, HNRNPU, HNRNPUL1, HNRNPUL2, HS6ST2, HSP90AA1, HSP90AB1, HSP90B1, HSPA5, HSPA8, HSPE1, IER2, IER5, IFITM2, IFNAR2, IK, IL1B, IL27RA, IL2RG, INPPL1, IP6K1, IRF1, IRF2BP2, ITFG1, ITGA4, ITM2B, ITM2C, JAK3, JUND, KANSL3, KARS1, KAT5, KCNA3, KCNQ5, KDM4C, KDM6A, KIAA1328, KLF6, KLF8, KLHL2, KRCC1, KYNU, LAPTM5, LASP1, LCLAT1, LCP1, LDB1, LDHB, LFNG, LGMN, LITAF, LLPH, LMO2, LPP, LRBA, LRCH1, LRRC8C, LRRC8D, LRRFIP1, LSP1, LTB, LY6E, MACF1, MAGI3, MAML3, MAN2A1, MAP2K7, MARK3, MAT2B, MCL1, MCUB, MDM4, MED13L, MEF2A, MESD, METTL5, MFNG, MGAT4A, MICU1, MIDN, MKLN1, MNAT1, MOB3A, MOV10L1, MRFAP1, MRTFB, MSL1, MSN, MSRB1, MTA2, MTF2, MTMR12, MTMR3, MYADM, MYH9, MYL12A, MYO1F, NAF1, NAV3, NDFIP1, NDUFA10, NDUFB3, NDUFB8, NEDD8, NENF, NET1, NFE2, NFE2L1, NFIL3, NFKBIA, NFYC, NGRN, NHERF1, NID2, NOLC1, NONO, NOP56, NPC2, NPM1, NRAS, NRBP1, NSF, NSMCE2, NUBPL, OAZ1, ODC1, OLA1, OPHN1, ORC4, ORMDL3, OSBPL10, OST4, OSTM1, PABPC1, PACS1, PARK7, PBX3, PBXIP1, PCSK6, PDGFD, PDIA3, PEBP1, PEX1, PF4, PFDN1, PFKFB3, PFN1, PGAM1, PGD, PGK1, PHF1, PHF21A, PHTF1, PIGC, PIK3R3, PIM1, PIM3, PJA2, PKM, PLA2G15, PLCL2, PNRC1, PNRC2, POLA1, POLD1, POMP, PPDPF, PPHLN1, PPIA, PPIB, PPIG, PPP1CA, PPP1R10, PPP1R15B, PPP1R18, PPP1R8, PPP1R9A, PPP2R5E, PPP3CA, PRDX2, PRDX3, PRELID1, PRIM2, PRKAR2A, PRKCB, PRKCH, PRPF8, PRR13, PSMA7, PSMB4, PSMB8, PSME1, PTMA, PTP4A2, PTPN18, PTPN6, PTPRA, PUF60, PUS10, PYGL, QTMAN, RAB4A, RAB5B, RAB5C, RAC2, RACK1, RAD21, RALY, RAN, RAP1A, RARA, RASAL2, RASSF1, RASSF5, RBM41, RBM6, RCC2, RERE, RFLNB, RFXAP, RHOA, RHOB, RIDA, RLF, RNASEH2C, RNF113A, RNF130, RNF167, RNF169, RORA, RPL10, RPL10A, RPL11, RPL12, RPL13, RPL13A, RPL14, RPL15, RPL17, RPL19, RPL21, RPL22, RPL23, RPL23A, RPL24, RPL26, RPL27, RPL27A, RPL28, RPL3, RPL31, RPL32, RPL34, RPL35, RPL35A, RPL36, RPL36A, RPL36AL, RPL37, RPL37A, RPL4, RPL5, RPL6, RPL7, RPL7A, RPL8, RPL9, RPLP0, RPLP1, RPN1, RPS10, RPS11, RPS12, RPS13, RPS14, RPS15, RPS16, RPS17, RPS18, RPS2, RPS20, RPS23, RPS24, RPS25, RPS27, RPS27A, RPS28, RPS3, RPS3A, RPS4X, RPS5, RPS6, RPS6KA6, RPS7, RPS8, RPS9, RPSA, RRAGA, RRAS2, RSBN1L, RSL1D1, RSRC1, RSRC2, RTN3, RUNX1, RUNX1T1, RYBP, S100A11, S100A4, S100A8, S1PR1, SAP18, SASH3, SAT1, SBF2, SCD, SCFD2, SDHAF3, SELENOK, SELL, SELPLG, SEPHS2, SERBP1, SERGEF, SERPINE2, SETX, SF3A1, SF3B2, SHC1, SHLD2, SIK3, SLA, SLA2, SLC23A1, SLC23A2, SLC25A26, SLC25A3, SLC2A13, SLC2A3, SLC30A7, SLC35D2, SLC38A2, SLC44A2, SLC9A9, SLX1A, SMAP1, SMARCC2, SMARCD2, SMURF1, SMYD3, SNRNP200, SNRPD3, SNU13, SNX13, SOD1, SORL1, SP140, SP140L, SPAG7, SPG11, SPIB, SPN, SPOCK2, SQOR, SQSTM1, SRBD1, SRGAP2, SRSF4, SSB, SSBP2, SSR2, SSRP1, SSU72, STAG1, STIM1, STIM2, STK3, STMN1, STRBP, SUB1, SUCLG2, SUN2, SUPT3H, SUPT6H, SYF2, SYN1, TAF1, TAGLN2, TALDO1, TAPBP, TBC1D1, TBC1D25, TBC1D5, TBCE, TCEAL4, TCF12, TCF4, TCN1, TCTN1, TFB1M, TFCP2, TFE3, TG, THTPA, TIFA, TIMM13, TIPRL, TKT, TLE3, TLE4, TLE5, TLK1, TLN1, TMA7, TMBIM4, TMBIM6, TMCC3, TMED9, TMEM135, TMEM163, TMEM164, TMEM50A, TMSB10, TMSB4X, TNFRSF1A, TNFRSF1B, TNFSF10, TNFSF14, TOB2, TOMM22, TOMM6, TP53, TP53INP1, TPD52L2, TPI1, TPK1, TPM4, TRIB1, TRIM35, TRIT1, TSC22D3, TSPYL1, TSPYL4, TSR2, TUBA1A, TUBA1B, TUBA4A, TUBB, TUBB1, TUBB2B, TUBB4B, TUBGCP5, UBA1, UBA52, UBAC2, UBB, UBC, UBD, UBE2E3, UBE2K, UBE2Q1, UBE2V1, UBL5, UBR7, UBTF, UCP2, UIMC1, UQCRB, UQCRH, UST, UTP14A, UTRN, UVRAG, VAMP3, VASP, VAT1, VAT1L, VIM, VPS13B, VPS25, VPS8, WASL, WDR1, WDR31, WDR55, WDR70, WIPF1, XKR6, XPR1, YBX1, YWHAB, ZBTB20, ZBTB4, ZCCHC7, ZDHHC17, ZDHHC7, ZEB1, ZEB2, ZFAND3, ZFP36, ZFP36L1, ZFP36L2, ZHX2, ZNF197, ZNF407, ZNF609, ZNF830, ZNRF1, ZNRF2, ZRANB3, ZYX, ZZZ3

Column: pone.0147027.s003.xlsx-Sheet1-Unnamed_30
Genes (62): AFF3, ARL15, BCAS3, BCL11A, CAMK1D, CAMK2D, CDH10, CNPPD1, DIP2B, EIF4B, EIF4G3, ELMO1, ETV6, EXOC4, FAM107B, FCHSD2, FOXP1, GMDS, GNL3L, GRK6, HDAC8, ITGA4, KLHL2, LFNG, LRRC8D, LSP1, MAN2A1, MDM4, MGAT4A, MYH9, NDUFA10, NSMCE2, PABPC1, PACS1, PFDN1, PLCL2, PRKCB, RALGPS2, RRAS2, RSBN1L, RUNX1, SIK3, SLC25A26, SLC30A7, SLC4A7, SP140, STAG1, STRBP, SUN2, TBC1D5, TCF12, TENT2, TMEM163, TNFSF14, TUBGCP5, UBE2K, VPS13B, ZCCHC7, ZEB1, ZEB2, ZFAND3, ZNRF2

Column: pone.0147027.s003.xlsx-Sheet1-Unnamed_36
Genes (600): AAK1, ABCC1, ABL1, ACAD10, ACER3, ACSL3, ACTG1, ACTN4, ACTR3, ADAT1, ADD1, AFF1, AFF3, AKAP13, AKAP8L, AMBRA1, ANKRD27, ANKS1A, ANP32B, ANP32E, AP5Z1, APEX1, ARAP1, ARFGEF2, ARHGAP17, ARHGAP25, ARHGAP26, ARHGEF1, ARHGEF18, ARHGEF7, ARID1A, ARID4A, ARID5B, ARIH2, ARL15, ARL6IP1, ARPC5, ARRB1, ASAP1, ASMTL, ASXL1, ATF4, ATG16L1, ATG7, ATP5F1B, ATRX, ATXN7, ATXN7L1, ATXN7L3B, AVEN, B2M, BACH2, BCAS3, BCL11A, BCL11B, BCL2, BLNK, BMPR2, BTG1, BZW1, CALM2, CALR, CAMK1D, CAMK2D, CAPRIN1, CARD11, CARD6, CARMIL1, CARS1, CASC3, CCDC18, CCDC57, CCM2, CCNDBP1, CCNG1, CD22, CD38, CD52, CDC14A, CDK16, CDKL4, CDKN2D, CDS2, CDYL, CEBPZ, CELF1, CELF2, CENPE, CERS4, CFL1, CGGBP1, CHCHD2, CHD6, CHST11, CIITA, CITED2, CLCN3, CLEC16A, CMIP, CMTM7, CNBP, CNNM2, CNNM3, CNOT7, COA5, COPG2, COX6C, CRAMP1, CREBBP, CRISP3, CRLF3, CRTC3, CSK, CTNNB1, CTSS, CXCL8, CYRIB, DAD1, DAZAP2, DCAF1, DDX31, DDX39B, DEK, DENND1B, DGKA, DGKD, DHRS7, DIP2B, DNAI1, DNAJB11, DNMT3A, DOCK11, DOCK7, DSTN, DTD1, DTNBP1, DYM, EBF1, EDA, EEF1A1, EEF1B2, EEIG1, EHMT1, EIF1B, EIF3CL, EIF4B, EIF4G2, EIF4G3, EIF5B, ELMO1, EPRS1, EPS15L1, EPS8L2, ERC1, ERI3, ETS1, ETV6, EVI2A, EVI2B, EVL, EWSR1, EXOC2, EXOC4, EXOC8, EXT1, EXT2, FAM107B, FAM117A, FARS2, FAU, FCRL1, FEN1, FGF18, FGL2, FHL1, FOXN3, FOXO1, FOXO3, FOXP1, FTO, FUS, GABARAP, GALNT10, GAPDH, GATAD2A, GIMAP7, GIMAP8, GLG1, GLRX, GLRX2, GLYR1, GMDS, GNB1, GNL3L, GRB2, GRIPAP1, GRK5, H2AZ1, H3-3A, H3-3B, HELB, HLA-DOA, HMGB1, HMGB2, HMGCS1, HMGN4, HNRNPAB, HSP90AA1, HSP90AB1, HSP90B1, HSPA5, HSPA8, HSPE1, HTT, IFRD2, IK, IKZF1, IKZF3, INPP5D, INSYN2B, IP6K1, IRF2, ITGAL, ITGB7, ITM2B, ITPKB, ITPR1, ITPR3, JAKMIP1, JARID2, KANSL3, KARS1, KAT2B, KCNQ5, KDM2B, KDM4A, KIAA0319L, KIF21B, KLC1, KLF12, KLHDC4, KLHL18, KRCC1, KSR1, LAPTM5, LARP7, LDHA, LDHB, LINGO2, LLPH, LMTK2, LPP, LRCH1, LRRC36, LRRC4, LRRC8D, LSP1, LUC7L, MACF1, MALT1, MAML2, MAML3, MAN2A1, MAP3K3, MAP4K1, MARK2, MARK3, MATR3, MAU2, MED12, MED13L, MED15, MED27, METTL5, MFAP1, MFAP3, MGAT4A, MGAT5, MGMT, MICOS10, MINDY3, MLH1, MLLT6, MOB2, MOV10L1, MRFAP1, MROH1, MSI2, MSN, MTDH, MTMR3, MTSS1, MYL12A, MYL6, NCOR1, NCOR2, NDUFA10, NEK7, NFATC1, NFATC2, NFYC, NISCH, NKAP, NLRC5, NPM1, NR2C2, NRAS, NSMCE2, NT5C3A, NUCLEOLIN, NUDCD3, NUP210, NUP214, NXN, NXPH1, OGDH, OSBPL10, OXNAD1, PABPC1, PACS1, PACSIN2, PAPPA, PARN, PARP10, PAX5, PCBD2, PCSK6, PDCD10, PDHB, PDIA3, PDPR, PEBP1, PF4, PFDN1, PGAM1, PGK1, PHF21A, PHGDH, PIGC, PIGF, PIK3AP1, PIK3R5, PIP4K2A, PIP5K1A, PITPNC1, PJA2, PKN1, PLCL2, PLEKHA2, PNRC2, POFUT3, PPIA, PPIG, PPIP5K2, PPM1A, PPP1R12B, PPP1R16B, PPP2R5C, PPP4R1, PPP6R2, PPP6R3, PRKAG2, PRKAR2A, PRKCA, PRKCB, PRKCE, PRKCH, PRKD2, PRR12, PRRC2B, PSME1, PTK2B, PTMA, PTPN1, PTPN18, PUDP, PUF60, PUS10, RAB27A, RAB5C, RAD21, RAF1, RALY, RAP1A, RAPGEF1, RASA3, RASGRP2, RASSF3, RBM14, RBM33, RBM6, RCOR1, RCSD1, RERE, RFLNB, RFTN1, RGS18, RGS20, RHEB, RIN3, RIPOR2, RNF121, RNF216, RNF4, RPL10, RPL10A, RPL11, RPL12, RPL13, RPL14, RPL15, RPL17, RPL19, RPL21, RPL23, RPL26, RPL27, RPL27A, RPL31, RPL32, RPL34, RPL35A, RPL36AL, RPL37, RPL37A, RPL4, RPL5, RPL6, RPL7, RPL9, RPLP1, RPLP2, RPS11, RPS12, RPS16, RPS17, RPS20, RPS23, RPS24, RPS25, RPS27A, RPS28, RPS3A, RPS4X, RPS6, RPS6KA5, RPS7, RPS8, RPTOR, RRAS2, RUNX1, RUNX1T1, RUNX2, RXRA, RYBP, S100A11, SACM1L, SAP18, SBDS, SBF1, SCAP, SCFD2, SELENOK, SELENOO, SELL, SEMA4D, SERBP1, SERGEF, SERINC5, SETD3, SGMS1, SH3BGRL, SHC4, SHKBP1, SIK3, SKAP1, SKI, SLC10A1, SLC16A7, SLC23A1, SLC23A2, SLC25A26, SLC25A3, SLC38A10, SLC39A11, SLC40A1, SLC43A2, SLC7A6, SLCO3A1, SMAD3, SMAP1, SMARCA5, SMC3, SMC4, SMG1, SMG6, SMURF1, SMYD3, SNAP47, SND1, SNRK, SNX29, SNX8, SP140, SPPL3, SQLE, SRD5A3, SRRM2, SSB, SSBP3, SSH1, SSR2, ST3GAL5, ST6GAL1, STIM1, STK10, STMN1, STRBP, STX8, SUB1, SYF2, SYN1, TAF4, TAF6, TBC1D1, TBC1D22A, TBC1D5, TCEAL4, TET3, THADA, TIFA, TLE4, TMA7, TMBIM4, TMCC3, TMEM131L, TMEM163, TMEM164, TMEM9B, TMSB4X, TNFAIP8, TNRC18, TNRC6A, TNRC6B, TOM1L1, TOP2A, TPM4, TPT1, TRAPPC9, TRPA1, TSPAN5, TSPYL1, TTC7A, TUBA1A, TUBA1B, TXNDC11, UBASH3B, UBD, UBE2H, UBE2O, UBE3C, UBE4B, UBR4, UQCC1, UQCRB, UQCRH, USP1, USP4, UTP14A, VAMP3, VCPIP1, VPS72, WASF2, WDFY4, WDR20, WDR25, WDR31, WDR55, WDR59, WHR1, WIPF2, WRAP53, WWOX, XPC, XPO6, XYLT1, YBX1, ZC3H15, ZDHHC2, ZEB1, ZFAND3, ZFP36L2, ZFYVE1, ZGPAT, ZMYND8, ZNF197, ZNF333, ZNF609, ZNRF1, ZRANB2

Column: pone.0147027.s003.xlsx-Sheet1-Unnamed_42
Genes (264): ABCB7, ACAP2, ACSL3, ACTG1, ADD1, AFF3, AKAP13, APEX1, ARHGAP15, ARID1B, ARID2, ARL15, ARPC1B, ARPC5, ATF4, ATP6V0C, ATRN, AVEN, BACH2, BCAS3, BLNK, CALM3, CAMK2D, CBLB, CCND3, CD52, CD79A, CDC14A, CDH23, CDK11B, CDK13, CDK19, CDKN2D, CELF2, CFL1, CHCHD2, CHM, CLIC1, CNNM3, CNOT4, COMMD1, COPS9, COX5B, CRAMP1, DAD1, DIP2B, DOCK11, DOCK7, EAF2, EBF1, EEF1B2, EEF2, EIF3D, EIF4B, EIF4G3, ELMO1, EMP3, ENY2, EPHX2, ETV6, EXOC4, EXT1, FAM107B, FAU, FCHSD2, FCRL1, FGF18, FOXP1, GABARAPL2, GNAI2, GNG2, GNL3L, GRK6, GRTP1, HDAC8, HERC1, HMGB2, HMGN2, HNRNPAB, HSPE1, IER2, IER5, IP6K1, ITFG1, ITGA4, ITM2B, KLHL2, LAMP1, LAPTM5, LCLAT1, LDB1, LDHB, LFNG, LRRC8D, LSP1, LTB, MACF1, MAML2, MAML3, MAN2A1, MARK3, MBNL1, MCU, MDM4, MED13L, MEF2A, MGAT4A, MIDN, MKLN1, MTA2, MTMR12, MTMR3, MYH9, MYL6, NAV3, NCK1, NEDD8, NFAT5, NFATC3, NFKB1, NFYC, NR3C1, NXPH1, OAZ1, OST4, PACS1, PAN3, PAPPA, PBX3, PDGFD, PHF21A, PIP4K2A, PJA2, PLCL2, PPP2R5E, PPP3CA, PRKAR2A, PRKCB, PRR13, PSME1, PTMA, PUF60, QTMAN, RAC2, RACK1, RAF1, RALGPS2, RALY, RAPGEF1, RAPGEF6, RERE, RNF130, RPL10A, RPL11, RPL13, RPL13A, RPL17, RPL19, RPL21, RPL23, RPL26, RPL27A, RPL3, RPL31, RPL32, RPL34, RPL35, RPL35A, RPL36, RPL36A, RPL36AL, RPL37, RPL37A, RPL4, RPL6, RPL8, RPL9, RPLP0, RPLP1, RPLP2, RPS10, RPS12, RPS15, RPS16, RPS17, RPS20, RPS23, RPS24, RPS25, RPS27A, RPS28, RPS3A, RPS4X, RPS5, RPS6KA6, RPS7, RPS8, RRAS2, RSBN1L, RUNX1, RUNX1T1, RYBP, SAT1, SERBP1, SETX, SF3B2, SIK3, SKAP1, SLC2A13, SLC30A7, SLC35D2, SLC4A7, SLC4A8, SMARCD2, SMYD3, SNRK, SP140, SPN, SRBD1, SRSF2, SSBP2, SSR2, STAG1, STIM2, STMN1, STRBP, SUN2, SUPT3H, TAGLN2, TBC1D5, TCF12, TIMM13, TLE4, TMA7, TMBIM4, TMED9, TMEM163, TMEM164, TMSB4X, TNRC18, TNRC6B, TOB2, TUBA1A, TUBA1B, TUBB4B, TUBGCP5, UBE2H, UBE2K, UBL5, UQCRH, UTRN, UVRAG, VPS13B, WDR1, WDR31, YBX1, ZBTB20, ZCCHC7, ZEB1, ZFAND3, ZNF197, ZNF609, ZNRF1, ZNRF2

Column: pone.0147027.s003.xlsx-Sheet1-Unnamed_48
Genes (5): GNL3L, LSP1, PACS1, PRKCB, SIK3

Column: pone.0147027.s008.xlsx-Sheet1-Supplemental_Table_S9_Top_15_Up_or_Down_Regulated_Genes_by_Time_pre-Seroconversion_pSN
Caption: points (Fig 4C). The top 15 up or down regulated genes are listed in **S8 Table**  Top 15 Up or Down Regulated Genes by time pre-Seroconversion (pSN).(XLSX)  Click here for additional data file
Genes (23): ADGRE3, ALOX15, AOX1, ARHGAP22, ATP8B4, CD274, DACH1, DGKG, EPSTI1, GBP5, IFI16, IL1R1, NHSL2, PARP12, PKIB, PLAC8, PLAUR, RPL4, SLC22A15, STAT1, TDRD7, TNFSF10, USP18

Column: pone.0147027.s008.xlsx-Sheet1-Unnamed_1
Caption: points (Fig 4C). The top 15 up or down regulated genes are listed in **S8 Table**  Top 15 Up or Down Regulated Genes by time pre-Seroconversion (pSN).(XLSX)  Click here for additional data file
Genes (25): ABCC4, ARL15, AVEN, BLNK, CDH10, CNOT4, DOCK4, EBF1, EIF4G3, GBE1, GPHN, HDAC9, KDM6A, KLHL3, LSP1, MARCHF1, MICU1, RAPGEF1, RUNX1T1, SCFD2, VPS13B, ZCCHC7, ZEB2, ZNF318, ZNRF2

Column: pone.0147027.s008.xlsx-Sheet1-Unnamed_2
Caption: points (Fig 4C). The top 15 up or down regulated genes are listed in **S8 Table**  Top 15 Up or Down Regulated Genes by time pre-Seroconversion (pSN).(XLSX)  Click here for additional data file
Genes (27): CAMK2D, CD52, CDK11B, EXOC4, MGAT4A, PDGFD, QTMAN, RPL11, RPL13, RPL31, RPL32, RPL4, RPS20, RPS24, RPS27A, RPS4X, RPS7, RYBP, SIK3, SLC2A13, STAG1, STMN1, TMEM163, TMSB4X, ZEB1, ZFAND3, ZNRF2

Column: pone.0147027.s008.xlsx-Sheet1-Unnamed_3
Caption: points (Fig 4C). The top 15 up or down regulated genes are listed in **S8 Table**  Top 15 Up or Down Regulated Genes by time pre-Seroconversion (pSN).(XLSX)  Click here for additional data file
Genes (28): ATRN, CD52, CDH10, CDH23, CDK11B, EXOC4, GNL3L, LAPTM5, LDHB, LPP, LTB, PDGFD, PRKAR2A, QTMAN, RPL13, RPL32, RPL4, RPLP1, RPS25, RPS6KA6, RPS7, RPS8, SIK3, SLC2A13, SMYD3, TMA7, TMEM163, ZFAND3

Column: pone.0147027.s008.xlsx-Sheet1-Unnamed_4
Caption: points (Fig 4C). The top 15 up or down regulated genes are listed in **S8 Table**  Top 15 Up or Down Regulated Genes by time pre-Seroconversion (pSN).(XLSX)  Click here for additional data file
Genes (26): CAMK2D, CD52, CD79A, CDH10, CDH23, CDK11B, CLIC1, EIF4B, EXOC4, FCHSD2, LAPTM5, PDGFD, RAB5C, RAC2, RPL3, RPL32, RPS7, SIK3, STAG1, TMED9, TMEM163, UQCRH, ZCCHC7, ZEB1, ZFAND3, ZNRF2

Column: pone.0147027.s008.xlsx-Sheet1-Unnamed_5
Caption: points (Fig 4C). The top 15 up or down regulated genes are listed in **S8 Table**  Top 15 Up or Down Regulated Genes by time pre-Seroconversion (pSN).(XLSX)  Click here for additional data file
Genes (27): AKAP13, AKAP8L, ARID1A, ARIH2, CAMK1D, DIP2B, EIF4G3, ELMO1, GMDS, GNL3L, LRRC8D, LSP1, MED27, MSI2, PACS1, PLCL2, PPP6R3, PRKCB, RALY, RXRA, SHKBP1, SIK3, TAF4, TMCC3, TMEM163, TNRC18, TNRC6B

Column: pone.0147027.s008.xlsx-Sheet1-Unnamed_6
Caption: points (Fig 4C). The top 15 up or down regulated genes are listed in **S8 Table**  Top 15 Up or Down Regulated Genes by time pre-Seroconversion (pSN).(XLSX)  Click here for additional data file
Genes (24): ANP32E, EEF2, EPHX2, EXT1, FAU, LSP1, MAML3, MGAT4A, NXPH1, PACS1, PHF21A, PLCL2, RALY, RPL10A, RPL13A, RPL17, RPL35A, RPLP0, SIK3, SYF2, TMEM163, TMEM164, TNRC6B, ZFAND3

Column: pone.0147027.s015.xlsx-GO_gene_PRNT_Corre-Unnamed_32
Caption: window correlation (SWC) approach to apply to pathways, GO terms, and genes (Fig 7, **S15 Table**)  Excel spread sheet with multiple workbooks showing results for the Sliding Window Correlation analysis of pathways, gene ontology terms, and their associated genes.(XLSX)  Click here for additional data file
Genes (5): FAU, HHEX, NLRC5, RAN, SASH3
